Source: Rummagene, which extracts columns of genes from supplementary tables. Genes are given as human symbols even where the study used another organism, and not in the table's order.

Genes (9): ACSL1 AHNAK BACH2 BMP2 DST DUSP6 MID1 MYCBP2 PDZD2
Column: 41598_2023_Article_29585.nxml--Gene
Caption: stage I, stage II, stage III, and stage IV, respectively and described in Table **3**  Statistically significant genes from stage-specific survival analysesBMP2BACH2DUSP6ACSL1MYCBP2DSTPDZD2AHNAKMID1

Genes (25): ABCG2 ABTB3 ACSL1 ACSL4 AVPR1A BACH2 BMP2 CAV2 CCDC80 DLC1 DST DUSP6 EPB41L2 KCNC4 MID1 MYLK NR3C1 PDZD2 PLD1 PRKCA PTPN14 RHOQ SPRY2 TMTC1 UST
Column: 41598_2023_29585_MOESM1_ESM.xlsx-Table_S1-Unnamed_1
Caption: The detailed list of significant lncRNA-mRNA-miRNA associations of each BC stage is available in **Supplementary Information**  Supplementary Information

Genes (42): ABCG2 ABTB3 ACER2 ACSL1 ACSL4 AHNAK AVPR1A BACH2 BMP2 CAV2 CCDC80 CHL1 CPED1 CYBRD1 DAAM2 DLC1 DST DUSP6 EPB41L2 KCNC4 LEPR LPAR1 MEIS1 MID1 MYCBP2 MYLK NR3C1 PDZD2 PGP PLD1 PLSCR4 PRKCA PTPN14 RHOQ SEMA3C SESN3 SPRY2 SYNE1 THRB TMTC1 USP53 UST
Column: 41598_2023_29585_MOESM1_ESM.xlsx-Table_S2-Unnamed_1
Caption: The detailed list of significant lncRNA-mRNA-miRNA associations of each BC stage is available in **Supplementary Information**  Supplementary Information

Genes (40): ABCG2 ABTB3 ACSL1 ACSL4 AHNAK AVPR1A BACH2 BMP2 CAV2 CCDC80 CHL1 CPED1 CYBRD1 DAAM2 DLC1 DST DUSP6 EPB41L2 KCNC4 LEPR MEIS1 MID1 MYCBP2 MYLK NR3C1 PDZD2 PGP PLD1 PLSCR4 PRKCA PTPN14 RHOQ SEMA3C SESN3 SPRY2 SYNE1 THRB TMTC1 USP53 UST
Column: 41598_2023_29585_MOESM1_ESM.xlsx-Table_S3-Unnamed_1
Caption: The detailed list of significant lncRNA-mRNA-miRNA associations of each BC stage is available in **Supplementary Information**  Supplementary Information

Genes (47): ABCG2 ABTB3 ACER2 ACSL1 ACSL4 AHNAK AVPR1A BACH2 BMP2 CAV2 CCDC80 CHL1 CPED1 CYBRD1 DAAM2 DLC1 DST DUSP6 EPB41L2 KCNC4 KDR KLF5 LEPR LPAR1 MEIS1 MID1 MYCBP2 MYLK NR3C1 PCNX1 PDZD2 PGP PLD1 PLSCR4 PRKCA PRTG PTPN14 RHOQ SEMA3C SESN3 SGCB SPRY2 SYNE1 THRB TMTC1 USP53 UST
Column: 41598_2023_29585_MOESM1_ESM.xlsx-Table_S4-Unnamed_1
Caption: The detailed list of significant lncRNA-mRNA-miRNA associations of each BC stage is available in **Supplementary Information**  Supplementary Information

Paper: PMC9918521
